Source: Rummagene, which extracts columns of genes from supplementary tables. Genes are given as human symbols even where the study used another organism, and not in the table's order.

Genes (220): ABTB1 ACP5 ACRBP AGER AKAP8 AKAP8L AMOTL1 ANKRD42 AOC2 APOL3 ARHGEF18 ARMC9 ARSD ASB3 ATP1A3 BCAR1 BCL6B BICDL1 BTN3A1 BTN3A2 BTN3A3 C12orf76 C1QL1 C1QTNF5 C8orf48 CACNB4 CC2D1A CCDC3 CCDC89 CCT6B CD34 CD38 CD7 CD83 CD93 CDC42EP5 CDKN2D CEP126 CEP85L CFAP410 CFAP69 CHCHD6 CHERP CLEC11A COL14A1 COL21A1 COL4A6 COMMD3-BMI1 CPNE5 CPT1B CRHR1 CXCR3 DCAF15 DDX39A DEGS1 DHPS DIP2A DKK2 DKK3 DNAAF10 DPAGT1 DZIP1L EID3 EPS15L1 ERAL1 ESCO1 ESS2 EVC2 F2R F2RL3 FADS3 FAHD2A FAM124B FAM24B FBXO41 FCRL5 FEZ1 FGD2 FGD3 FOXL1 FOXL2NB FSTL4 GDPD3 GNG11 GPR161 GPR4 GPR85 GTPBP1 GZMB H3C12 HEMK2 HLA-F HMGA2 HNRNPA1L2 HPS3 IL12RB1 IL1R1 INTU ISG20 ITGA2 ITGB7 KANK3 LAG3 LAMB1 LTBP1 MAN2B1 MARCHF4 MAU2 MED26 MRTFA MSRB3 MTBP MTMR8 MXRA7 MYO9B MYPOP NACC1 NCF1 NEBL NIPAL3 NLRC5 NRG1 NRGN NT5E NXPE2 NXPE3 OSMR P2RY11 P4HA3 PDGFC PELI1 PGAP4 PHF1 PIERCE2 PIF1 PIH1D2 PPBP PPIC PPM1B PPP1R37 PRKCE PSMB9 PTK2B PTPN21 RAI2 RASSF10 REX1BD RGS17 RHOC RHOD RHOJ RUBCN RUNX3 SAXO6 SEMA4F SERPINB9 SERPINE1 SETD4 SEZ6L2 SHROOM4 SIAE SIN3B SLC16A4 SLC45A2 SMARCD3 SMIM7 SMPD1 SNAI1 SNCA SNX15 SPAG16 SPARC SPARCL1 SRBD1 SRSF7 SSBP2 SSC5D STC1 STEAP1 SUGP1 SUN2 SYCE1L SYCP3 TAF1 TAF2 TAGLN TCEAL7 TEN1 THY1 TIMP1 TMEM131L TMEM86B TNK2 TNPO2 TSPAN5 TSSK6 TTYH1 TUBB1 TUBD1 TXNDC17 UBA5 UPF1 USP48 UTRN VPS35L WDR4 YJU2B ZACN ZCCHC12 ZFAT ZNF101 ZNF266 ZNF333 ZNF407 ZNF44 ZNF444 ZNF490 ZNF503 ZNF594 ZNF704
Column: mmc4.xlsx-risk_genes-gene

Genes (23): A1BG ARHGEF2 CAB39 CDCA5 CSF1 CXCR5 ERG28 FOXM1 GIMAP4 ITPKC KLHL33 LOX NELFE NMT2 OGFRL1 PGLS POLR2K PSMB8 RPL10A SWT1 TONSL UPF3A VDAC2
Column: mmc5.xlsx-genes-COL24A1

Genes (23): ADGRA2 BMI1 CASP8AP2 CD79A CYRIB GTF2A1 JRK KHDC4 LILRB2 LSM2 LSM4 MYO18B NDUFS2 NIFK NLRC5 POLR1E PROSER3 RAB18 RAP2A RPL27 STIL TMEM68 TRIM25
Column: mmc5.xlsx-genes-ABCC5

Genes (25): ASF1A BLZF1 CCDC124 CCNK FCER2 FGGY GLO1 IFIH1 IRF1 LSP1 MMP2 MRPS28 NACA NAXD NOP2 PLD3 PRPF18 PTTG1 PYGM SLC25A16 SLC33A2 SSR2 UBE2R2 USP48 WWP1
Column: mmc5.xlsx-genes-CPA3

Genes (25): ADRA1A CD79B DCAF8 DNAJC9 FDX2 FERRY3 FITM1 GIMAP5 HLA-F IPO5 KIF5B NUDT2 NUGGC NUS1 OAS2 OLFML2B OSGIN2 PABPC1 PLK4 PSEN1 RALA RNF5 RPS27 SLC39A1 ZNF16
Column: mmc5.xlsx-genes-ABHD3

Genes (25): ADRA1B ATN1 BTN3A3 BUB1B CDC123 CLEC9A CMYA5 CRTC2 DDA1 EXOSC4 MAP3K7 NOL6 OAS1 OTUD6B PAPOLA PDE7A RAC2 RPL34 SDHAF1 STK24 THAP5 TMEM119 TUBB WDR26 ZMIZ1
Column: mmc5.xlsx-genes-ACTN1

Genes (22): ARPC1A B2M BCHE C6orf89 CCDC77 CCT3 CD248 DDX1 DERL1 EIF2AK2 HAUS6 HDDC2 IGLL5 LIG4 NUSAP1 PPP4R3A RPS29 SDCCAG8 SNRPA SUGP2 TRIM72 ZNF517
Column: mmc5.xlsx-genes-ABHD18

Genes (24): BAG5 C8orf82 CCSER2 COPE DEPDC7 DTX3L ERC1 EXOSC3 HLA-A LYRM2 MAGEL2 MMP24 MTX1 MYBL2 MYO1G NTPCR NUDT19 PCID2 RBM17 RPLP0 SNRNP40 TAF8 UBR5 VCPIP1
Column: mmc5.xlsx-genes-ACTG1P17

Genes (23): ARHGEF7 CARD11 CLTA DDX50 DHTKD1 EIF3H FBXW9 FEN1 HKDC1 HSF2 KMT2B LYSET MDH2 MYO1D OARD1 PARP9 PIGM PRUNE1 PSMB9 RHNO1 RPL24 TNFRSF13C TNNT3
Column: mmc5.xlsx-genes-ACBD4

Genes (23): ABCF1 CCNB1 CHCHD1 DCTN3 DDX24 DECR1 ELAVL1 FUT7 GAPDH IPO9 LVRN MDN1 OXR1 PARD3 SCAMP1 SF3B4 SP110 SRPX2 TAP2 TCL1A TFDP1 WDR62 ZC3H3
Column: mmc5.xlsx-genes-CRYGN

Genes (23): AP3M1 APOBR ATF2 DCLRE1C DYRK4 GPI IFITM2 LGALS9 LRRC14 NDUFA13 NUDT3 NUMB PYGO2 PZP RPS7 RRS1 SDHAF4 TBC1D4 THY1 TYMS UPK3B VCP YWHAZ
Column: mmc5.xlsx-genes-AAMP

Genes (21): ABHD13 AKAP8 CENPI DHX16 FAM149B1 IFIT1 IL17D IMPA1 MAF1 PEF1 PFDN2 POLR2I RNGTT RPS12 RSU1 SLC15A3 SLC25A32 SLIRP SNAP47 SPARC TPI1
Column: mmc5.xlsx-genes-AARD

Genes (26): ACAT1 APOL6 CAAP1 CDC16 CNR2 DDX39A FERMT3 FKBP4 GBP5 HRC HSPA14 LOXL1 METTL18 MICU1 PI4KB PNOC PSMD8 RACK1 RPS20 RRM2 RRP36 SACK1H SMIM8 SNW1 UBXN4 WASHC5
Column: mmc5.xlsx-genes-COQ9

Genes (25): AMPD1 ANXA7 APOL3 B4GALT3 CDC37 CHML COL1A2 CREB3 CYP3A5 FCRL2 GFUS ITGA4 KNL1 LSM14A MCM9 NAP1L1 NDUFA9 PPP1R11 RBM26 SDCBP SEC61A2 SEL1L SLC30A7 SQLE STAT2
Column: mmc5.xlsx-genes-ADAM8

Genes (24): ACTA1 ARHGAP12 CCND2 CHRAC1 COA6 CPNE5 DCN FBXL3 FBXO5 GABPB2 NECAP1 NSMAF POFUT4 RNF19B RPL14 RSBN1 SETD3 SLC39A5 TATDN1 UBA2 UBAP1 UBE3D WDR83 YIPF3
Column: mmc5.xlsx-genes-ADAM9

Genes (24): BYSL CD302 CLEC17A COX6B1 FOSL2 GTPBP3 IFI6 KNSTRN LTBR MBNL2 MTERF3 NFX1 RIT1 RPS10 SMAP1 SPIDR SPTLC2 TCAP TESPA1 TFAM THNSL1 TRIM69 TRIT1 ZNF251
Column: mmc5.xlsx-genes-ABCB8

Genes (24): ADAP2 ANXA11 CCNY CD47 CHD1L CNPY3 COMMD5 COPS7A CXCL2 EIF3F GINS1 HINT3 KLHL9 LACTB2 NDUFB7 NIBAN3 PLAAT4 PSMC1 RBM24 RCC2 RNF139 RPS6KC1 UGGT2 USF2
Column: mmc5.xlsx-genes-ACP7

Genes (24): ADAM12 ARGLU1 CAMK2G CHRNG EIF3K FCRLA FLT3LG FLVCR1 GON7 HSF1 OGDHL OPTN PPAN PRKDC RAC1 RAD21 RPP38 RPS15 SACK1D TBC1D22B TOMM5 TRMT11 VPS45 WNK1
Column: mmc5.xlsx-genes-ACER2

Genes (25): ACKR3 AGO2 CD180 CDCA3 COLGALT1 COMMD6 CYP4F12 FSAF1 HLA-B KIF4A MED23 MTFR1 MTPAP NDUFB1 NDUFB6 NMI PANK3 PDCD5 PFDN6 PVRIG RPS13 SYNPO2L TERF1 UBE2D1 YY1AP1
Column: mmc5.xlsx-genes-ABHD17C

Genes (24): ATP1A2 B4GALT1 C11orf96 C19orf47 CD22 CDC20 DDX21 ETV7 FOXJ2 GATAD2B IFI27 MOAP1 NR1I2 NUDT5 ORC3 SF3B1 TASL TM9SF2 TRAM1 TRIR UTP23 UTP25 VPS28 ZNF451
Column: mmc5.xlsx-genes-ACSS2

Genes (24): ANKRD26 CALM1 CASQ1 CCR6 CDK19 COL11A1 EXOC1 FIS1 HJURP IDO1 MED29 MED30 MRPL51 NRBP2 POGZ PPA1 RB1CC1 RPL19 SAMD9 TOPORS TYROBP UBR2 WIZ ZNF124
Column: mmc5.xlsx-genes-ABHD4

Genes (25): ADIPOR2 ALPK2 APOL2 ARID3C BPNT2 C12orf42 CLN5 DOP1A EEF1G ENSA GTSE1 HAUS5 IARS1 IFI35 MNDA NSMCE2 POLR3A RPL8 SNAPC3 TNNI1 TRIM39 TSEN15 UBXN2A USE1 WDR20
Column: mmc5.xlsx-genes-ACSS3

Genes (24): AASS ANKRD10 BABAM1 CEP350 CHMP5 COPS5 DHDDS GBP2 GPAA1 LAMTOR2 LAPTM4B MEA1 MLF2 MRPS16 MYL3 OAS3 PIM2 PTPRK RBM25 RPL26 SIPA1L3 SPC24 TASOR2 TIMP2
Column: mmc5.xlsx-genes-ACPP

Genes (24): ADGRE5 ANGEL2 ASGR1 ATP5MJ CD19 CKS1B DENND4C DIS3 ERCC6L FBXL4 FOXP4 GET1 KCNA7 LHFPL6 LRFN3 MRPL4 NCOA2 PITHD1 PPP3CB RPL6 SAMD9L TOP1MT TULP3 WARS1
Column: mmc5.xlsx-genes-A2M

Genes (25): ADO ANKRD46 ASGR2 C8orf33 CHD7 CRB2 CRTC1 CUL4A DCAF12 DYNC1H1 ESPL1 F13A1 GBP1 GCSAM GTF3C3 IMPDH2 IRF9 NFYA PTMS RASSF2 RBM42 RPF2 RRP15 SEPHS1 SMG5
Column: mmc5.xlsx-genes-ACSL3

Genes (25): BMPR1A CD37 CEP89 CMPK2 CNRIP1 CPSF1 DNPH1 DYNC1LI1 EBAG9 ERCC5 FAM120A GPHRB HDAC2 IFT74 ORC1 PCMTD1 RABIF RPL18A SLC43A1 SYPL2 TAP1 TNFRSF13B TRMT1 UPF2 USP5
Column: mmc5.xlsx-genes-ADGRV1

Genes (22): ADK AHSA1 BTN3A1 CASQ2 CCDC7 CDK1 COPS6 CR2 GPATCH1 GRINA HERC6 MMS22L PHB2 PRPF3 PTK7 RAB2A RPS3A SLC26A1 TPP2 UBAP2 UFC1 ZNF653
Column: mmc5.xlsx-genes-CTAGE11P

Genes (22): ABAT ANK1 ASPN C19orf53 COX6A1 FCGR3A FH GDI2 IFIT5 KDM5A MRPS18A MTO1 NBN PEX2 POLQ PSIP1 RPL13A TIMM50 UBAC2 ZC3H14 ZNF707 ZSWIM8
Column: mmc5.xlsx-genes-ABHD17B

Genes (24): AKR1C2 APTX CACYBP CD274 CD40LG CHERP EIF5 FBXO9 GHITM HEG1 HNRNPL LYPLA1 MTDH NCOA6 OBI1 PM20D2 RAD51AP1 RPS27A RSAD2 SGO1 TAF3 TMEM151A TPR TSNARE1
Column: mmc5.xlsx-genes-ADAM21

Genes (23): AMD1 ANKRD16 APH1A ARMC1 ATP6V1C1 DNAJA1 GBP4 HELZ2 HNRNPA1 HSP90AA1 ITFG2 KLHL41 MRPS12 MTCH1 NDFIP2 PIMREG PIN1 PYCR3 RDH14 RO60 SGCD TENT5C XPNPEP2
Column: mmc5.xlsx-genes-ADGRG2

Genes (24): ANAPC16 APOL1 ATAD2 ATP5F1C CARS2 CPSF2 CREB3L1 DAP3 DOCK10 EMG1 FBL IFITM1 KIF20A MROH1 MRPL15 OIT3 PRDX2 RARS2 RPSA SDE2 SIGMAR1 TMEM60 TTN ZNF318
Column: mmc5.xlsx-genes-AAAS

Genes (22): ASH1L ASL BATF2 BTBD7 CDCA8 DAB2 HEATR1 KIFC2 MAP2K7 MYOZ1 PARP12 PIBF1 PLAA SEMA4D SRF SYNCRIP THAP8 TLR10 TMEM65 YTHDF3 ZNF33A ZNF384
Column: mmc5.xlsx-genes-CTBP2P7

Genes (24): BUB1 C4orf54 CCSAP CD9 CHCHD7 DLST FCGR2B FCRL4 GPD1 KCTD20 KIFBP LAMP3 LIMA1 MASTL MTAP PHIP PSMC4 REX1BD STAU2 TAPBP TIGD5 TUBGCP3 TWF1 UBQLN4
Column: mmc5.xlsx-genes-ABO

Genes (25): ACBD5 ATP2A1 CXCL10 DCAF10 DLC1 FBXO28 FYB2 GMFG HNRNPK LAMP1 P2RX1 PARP14 PDCD2L PEX5 RAD51 RPL28 SENP6 SIRT1 STK3 SUPT3H TDRKH TIMM44 UBE2V2 VIPAS39 ZNF7
Column: mmc5.xlsx-genes-ACTG1P14

Genes (24): ARHGAP15 C6orf163 COMMD3 EPSTI1 GLT8D2 GPR180 HNRNPA1L3 LDB3 MKI67 MT1G NCAPD2 P2RX5 PPP2R5C PPP2R5D PTER RBIS RBM45 SCAMP3 SLC19A2 TCEA1 TNPO2 ZCCHC7 ZNF507 ZNF696
Column: mmc5.xlsx-genes-ADAM3B

Genes (23): ANKRD2 ATP6V1H AURKA CCDC80 CIPC CUX2 ELOC IL15RA LIN9 PDSS1 PHF20L1 RIF1 RPL31 RRAGA SCNM1 SHLD2 STAP1 STAT1 SUPT5H TJAP1 UCHL3 WAS XAB2
Column: mmc5.xlsx-genes-ABCC3

Genes (21): ARFGEF1 CEBPG CLSPN DAXX DERL3 DPY19L4 FBN1 JTB LRRK1 MOB1A NKIRAS1 PAX5 PITRM1 PTGR2 PUF60 QTRT1 RIGI RPS14 SMU1 TADA1 TNNC1
Column: mmc5.xlsx-genes-ACSL1

Genes (21): ABI1 ADAMTS14 BOP1 CHEK1 COA8 CUL9 ENO3 FCRL1 HLA-DPB1 INTS8 IRF7 MRPS21 NR2C2AP RPL41 SLC27A2 STOML2 TMEM147 UBE2E1 UBXN2B URB2 VPS50
Column: mmc5.xlsx-genes-ABRAXAS2

Genes (20): AIF1 ARHGAP21 BANK1 CBLL1 CCAR1 CDC42BPB EEF1D EZH2 FLNC H3-3A JCHAIN MX1 PAF1 PRSS23 RPL32 SIN3B TGS1 TOMM6 UBE2Q1 VPS13B
Column: mmc5.xlsx-genes-ACP2

Genes (19): ARHGEF11 ARL5B ASPG BRD4 CCL8 CSPP1 DNAJB12 ENY2 HASPIN ITGAX MYBPC2 PLAU RAB3GAP2 RPL21 SAMD4B SHARPIN TAF11 WDR75 YY1
Column: mmc5.xlsx-genes-ABHD17AP1

Genes (19): ACTN4 BLK CLK2 COL8A1 DDX60 EIF3L FBXL6 IL2RG KXD1 MARK3 NFKBIL1 RPL30 SAMD8 SLC27A5 SNRPD1 SPTB TP53BP2 WDR37 YIPF5
Column: mmc5.xlsx-genes-CSNK1G1

Genes (17): ANKRD27 CDH15 DSTYK EEF1B2 EPS15L1 GLI4 HAX1 IGFBP7 LCK LOC102723407 MRPL2 MS4A1 TDRD7 TRIP11 WAPL WASF2 XRCC2
Column: mmc5.xlsx-genes-ACTL6A

Genes (16): ACTC1 BORCS8 BZW2 DICER1 EIF4EBP2 ILF2 MXRA8 PRC1 SLC28A1 SLC35B2 SUV39H2 TSNAX UBE2L6 YIF1B ZFTRAF1 ZHX1
Column: mmc5.xlsx-genes-ACAA1

Genes (18): ABCB11 ADAMTS2 CCDC6 CD2AP EID2 IFIT2 KLC1 MAPKAPK2 NOP58 NUDCD1 PSTPIP1 RPL9 SKA3 TARS2 TNNC2 UPF1 YME1L1 ZFP41
Column: mmc5.xlsx-genes-ADCY6

Genes (18): ABCB4 CCL5 COPA CXCL11 EIF2AK1 GOLGA5 HMGB2 MCM10 NNMT PEPD PEX6 PIP5K1A PTDSS1 RPS28 SAR1A SLC39A4 TMOD4 YJU2B
Column: mmc5.xlsx-genes-ADAMTS16

Genes (17): AARS2 ARID4B ARNT C8orf76 GIMAP6 HNRNPR IFIT3 IGFBP4 KHK PTK2 RAD23A RPS3 SMTNL2 TBCB UBE2C VPS26A WAC
Column: mmc5.xlsx-genes-CRELD1

Genes (16): ADCK5 AKT2 ANP32E CENPE CHST13 ECHDC3 EIF3E GNPAT IDE LAMA4 RAVER1 RPL23A SEC24C SMYD1 SRSF3 TRIM21
Column: mmc5.xlsx-genes-ADGRL1

Genes (15): ADAR ANTXR2 ATP5IF1 HGH1 MRRF MSRB2 MSRB3 NDUFB9 RAB11B RACGAP1 RPL7L1 SUPV3L1 TRIM22 TTBK1 ZC3H11A
Column: mmc5.xlsx-genes-ACVR1C

Genes (15): ACBD3 CD33 CPS1 ECD GNB2 HOOK2 MED20 MRPL24 PLPP4 PPP1R16A RPS15A SAMHD1 STAC3 TBC1D31 TOP2A
Column: mmc5.xlsx-genes-ADPGK-AS1

Genes (16): BICC1 CILK1 CKAP2L COLEC11 CPNE3 GATAD2A IRF4 KRTCAP2 LAP3 MANBAL MYLK2 PARP1 PREX1 RPL38 SLC52A2 ZNF37A
Column: mmc5.xlsx-genes-ADCY1

Genes (15): ACBD6 C1QTNF5 FCN3 HERC5 IPPK KIN LRRC39 PIK3AP1 PLK1 RFXANK RPL37A TRIM27 ZBTB41 ZNF250 ZNF706
Column: mmc5.xlsx-genes-ADAM17

Genes (14): ALDH1L1 ATAT1 CARNS1 CCN5 CYC1 DCAF15 DENND4B KLRB1 OASL TOMM40L UBE2S UQCRB WDFY1 WDSUB1
Column: mmc5.xlsx-genes-ADTRP

Genes (13): CA3 CIT CMC1 CUTA DHODH GET3 JCAD LPGAT1 NAXE RECQL4 SP100 TYW2 ZNF248
Column: mmc5.xlsx-genes-ACTG2

Genes (15): ABCC2 COMP EBNA1BP2 EIF4B FCRL5 GADD45GIP1 IQGAP3 MDC1 MRPL13 MTR PGAM2 PSMG1 SHFL STAM ZNF623
Column: mmc5.xlsx-genes-ADAM1B

Genes (15): DHX58 FHL1 FLAD1 IARS2 LARP4B MAF OIP5 PLA1A PRKCSH RPL39 SCRIB STK38 TNFRSF14 UBE2W ZNF106
Column: mmc5.xlsx-genes-ADGRB1

Genes (14): ARHGAP39 CCNB2 CRTAP DIO1 EHMT2 EMC2 ILF3 JAK2 LAX1 MYBPH PDAP1 VPS72 XAF1 ZMYND11
Column: mmc5.xlsx-genes-ADAM20P1

Genes (13): ADCY10 BLTP3A DCAF13 GGPS1 KRI1 LUM MCM2 NEB PSMB4 RAD50 RPL23 TRIM14 USP6NL
Column: mmc5.xlsx-genes-ADA

Genes (14): ABCC6 ACTN2 ASB13 BCL9 COL15A1 DHPS GPSM3 IFI44 KDM1A LYPLAL1 POP1 RPS23 SRPK1 USP1
Column: mmc5.xlsx-genes-ABCB7

Genes (12): ADAM19 ARF1 AZIN1 CHTOP DES MINDY3 RPS5 STX10 SYPL1 TRIM26 TTK USP18
Column: mmc5.xlsx-genes-ABLIM3

Genes (13): ARHGAP25 CDC5L DDX49 ELK3 EXOC8 FBH1 HAS1 MELK PLSCR1 RPL36 RPL7 SNX27 UBE2F
Column: mmc5.xlsx-genes-ADCYAP1

Genes (14): AOX1 ARV1 CD247 EIF3G FAM91A1 LRRN4 NUP205 POU2AF1 PPIL1 RPS11 SOS1 SYF2 TIMP3 UBAP2L
Column: mmc5.xlsx-genes-ADGRE3

Genes (13): ANLN CLEC4C GTPBP4 HM13 LBP MAU2 MGST3 RPL10 RTP4 SRL TSHZ3 VIRMA ZNF687
Column: mmc5.xlsx-genes-ACTR10

Genes (13): ANKS1A CIP2A FILIP1L FKBP8 GNMT MSTO1 MX2 NEMF RPL4 SEL1L3 XIRP1 YOD1 ZNF25
Column: mmc5.xlsx-genes-CTAGE15

Genes (12): AGAP2 BICRAL CHRD COPZ2 ISG15 MRPS14 NCAPG2 NDUFS1 NET1 RPL29 SLC35E1 UNC45B
Column: mmc5.xlsx-genes-CTTN

Genes (12): AGMAT CPZ ENTREP3 FMNL3 HSP90AB1 IFI44L INCENP NSUN6 PUM1 RPL22 TIMM17A ZNF317
Column: mmc5.xlsx-genes-COL21A1

Genes (12): ADAMTS12 AGMO APEH CREM DDX60L EXO1 FARSA MAPRE1 NUCKS1 PARP15 POLR3C SLC29A1
Column: mmc5.xlsx-genes-ADAMTS1

Genes (10): AIMP2 CCNA2 LEMD2 MLLT10 NHSL2 PFDN5 RBBP5 SLAMF7 SLC30A10 SNAPIN
Column: mmc5.xlsx-genes-AGFG1

Genes (9): CDC25C GON4L GPATCH2 MMP14 MRPL14 NR1H3 RPL5 SULT1A2 TSG101
Column: mmc5.xlsx-genes-CSNK1E

Genes (10): AEBP2 CETP DLGAP5 KCNA3 LYSMD1 PEX19 PLXDC1 SRP19 STX11 TMEM63B
Column: mmc5.xlsx-genes-AEN

Genes (9): ATAD5 BTK FAM149A GCC1 ISG20L2 KLHDC3 OLFML3 RCOR3 RPS8
Column: mmc5.xlsx-genes-AGAP5

Genes (9): BOLA1 CAVIN1 CKS2 ELMO1 POLR2J SNRPC SULT1B1 TMEM183A TSLIG3B
Column: mmc5.xlsx-genes-AFAP1

Genes (9): ATP5MC2 AUNIP BUD23 COL5A1 RIDA RPP21 RPRD2 SH3BP5L TLR8
Column: mmc5.xlsx-genes-ADAT1

Genes (8): ABCG8 AGPAT1 DPH5 EPRS1 GPATCH4 NEK2 SLA SSC5D
Column: mmc5.xlsx-genes-ADAT2

Genes (9): CD38 CDC42SE1 KIF2C ODR4 PSMC6 PTPN22 RNF8 RPL18 SLC6A13
Column: mmc5.xlsx-genes-ABCC10

Genes (9): BLM EFNA1 EMB GTPBP10 HNRNPU ILRUN LRP1 NPC1L1 UXT
Column: mmc5.xlsx-genes-ABCD4

Genes (9): ATF5 FOXP3 GNL1 HTRA3 PMVK RPL27A SAMTOR SRP9 TICRR
Column: mmc5.xlsx-genes-ADSL

Genes (9): ABCB10 CCDC141 CENPU F2R KHDRBS1 MRPS10 POGK RPL37 TTC38
Column: mmc5.xlsx-genes-ABCF3

Genes (9): CSNK2B FDPS HMGCL LPXN NOP53 PCOLCE PPP2R5A PRR11 TAF7
Column: mmc5.xlsx-genes-ADD3

Genes (10): AURKB C6orf47 LRRC32 MILR1 MZB1 PRCC RPL3 SNX6 TFB2M USH2A
Column: mmc5.xlsx-genes-ABCB6

Genes (8): AGT AP3S1 CXCR6 NDC80 OTUD7B RPL17 TARBP1 TENM4
Column: mmc5.xlsx-genes-ABCA12

Genes (7): CASP3 CENPF CRISPLD2 HDGF PRRC2A RPS9 SLC38A4
Column: mmc5.xlsx-genes-ABHD1

Genes (9): AGTR1 ARHGEF1 CUL7 DNAJC8 EEF2 NCAPH OLFML1 RBM34 SETDB1
Column: mmc5.xlsx-genes-ABCA17P

Genes (9): CCDC112 COP1 FANCB GOLPH3L HMGCS2 ITGB7 MXRA5 SDHB UQCC2
Column: mmc5.xlsx-genes-AGPAT3

Genes (10): CCDC167 CLEC12A GOLGA6B NID2 PEX11B RAP1B RPS4X TNFRSF17 UBE2T ZNF678
Column: mmc5.xlsx-genes-ACTBP7

Genes (9): CDC42 HAAO HLA-E INTS3 MICAL2 ORC6 RPS19 XPO5 ZNF669
Column: mmc5.xlsx-genes-AFAP1-AS1

Genes (9): DCAF6 GPX2 MINDY1 PRF1 RPS21 SAP130 SERPINF1 SKA1 VARS1
Column: mmc5.xlsx-genes-ACVR1B

Genes (8): ADSS2 DPYSL3 FANCI MRPL9 NAGS POLR1H RPS24 SCRN3
Column: mmc5.xlsx-genes-ADAM10

Genes (9): CD3G DDX39B GASK1B KIF15 RNF115 RPS25 RPS27L SLC7A2 SPRTN
Column: mmc5.xlsx-genes-ABHD12B

Genes (8): ANAPC1 ATF6 CD68 GTPBP2 KIF14 LTAP1 MAOA MEIS3
Column: mmc5.xlsx-genes-MKRN2

Genes (9): CD69 CUTC KIF11 MAPK14 RAB31 RBM8A RPS16 SDS TRIM33
Column: mmc5.xlsx-genes-ADGRF1

Genes (7): C5orf15 CDC6 EEF1A1 GLIS3 NVL PLEKHO2 POLR1C
Column: mmc5.xlsx-genes-ABCC4

Genes (7): CNST HGFAC ITGA11 MAD2L1BP MSR1 PPIG STMN1
Column: mmc5.xlsx-genes-ACTG1P24

Genes (8): BAG6 CD27 COL6A2 DMXL1 KCNN2 MIA3 RPL13 TPX2
Column: mmc5.xlsx-genes-ABHD15

Genes (8): BROX FAF1 LDHD LMNB1 RPL36A SULF1 TBCC TCF7
Column: mmc5.xlsx-genes-ADGRF4

Genes (8): C6 GNL3 IBA57 IL2RB KLC4 LRRC15 LRRC42 NCAPG
Column: mmc5.xlsx-genes-ABCB5

Genes (7): DYNLRB1 ELK4 HAGH ITK KPNA2 LTBP2 RPS18
Column: mmc5.xlsx-genes-ABHD17A

Genes (6): AAR2 CD6 DNAJC12 KIFC1 RNF2 THBS2
Column: mmc5.xlsx-genes-AHDC1

Genes (7): BIRC5 CYTIP FAM20B HP PCDH7 RP9 RPL12
Column: mmc5.xlsx-genes-AHI1

Genes (6): ARHGAP11A COG2 IRAG2 KLF7 PON3 UBA52
Column: mmc5.xlsx-genes-ABHD14A

Genes (6): DEDD HAL MYO1F NUAK1 NUF2 SMURF1
Column: mmc5.xlsx-genes-ADGRG6

Genes (7): ATP5F1B CDH11 DHX9 HAMP KIF23 RPL35A TMC8
Column: mmc5.xlsx-genes-AGBL2

Genes (5): HLA-DRA MAD2L1 PMP22 SMG7 XTBD1
Column: mmc5.xlsx-genes-AHRR

Genes (7): ASPM LST1 MLXIPL NENF NTM PPP2R3C RPL11
Column: mmc5.xlsx-genes-CSPG4

Genes (7): BGN CD7 DNAH14 ENPP7 KIF18B MRPL32 RSL24D1
Column: mmc5.xlsx-genes-AGBL5

Genes (7): CPXM1 DEPDC1 DUSP12 FNIP1 LTB OAF RPL15
Column: mmc5.xlsx-genes-ABHD6

Genes (6): COL1A1 DESI2 GPSM2 NDUFA12 RBP4 TRAT1
Column: mmc5.xlsx-genes-CYCS

Genes (6): CD300LF COL6A3 ETF1 KLKB1 MDM4 RPS17
Column: mmc5.xlsx-genes-AARSD1

Genes (6): AHCTF1 CARMIL2 RPL7A SH3BGRL3 TPRG1 ZEB1
Column: mmc5.xlsx-genes-AGGF1

Genes (5): COX20 GLIS2 PIK3R5 RPL35 ZDHHC18
Column: mmc5.xlsx-genes-AASDHPPT

Genes (5): DPT HLA-DPA1 PFKFB2 SZT2 TTPA
Column: mmc5.xlsx-genes-ABCD1

Genes (5): ACY3 FEM1C LILRA4 MMP11 TIPRL
Column: mmc5.xlsx-genes-AHNAK

Genes (5): AZI2 IGFALS ITGB5 PRKCH SUCO
Column: mmc5.xlsx-genes-ADCY9

Genes (5): BTF3L4 CNIH4 COL12A1 GIMAP1 UGT1A6
Column: mmc5.xlsx-genes-ABLIM2

Genes (5): ACAA2 JMJD4 PSMA5 S1PR4 UNC5B
Column: mmc5.xlsx-genes-ABCE1

Genes (5): APOB GPR174 HTRA1 RABGEF1 TAF5L
Column: mmc5.xlsx-genes-ACVRL1

Genes (5): CD3E NUP133 POSTN SLC38A3 TSN
Column: mmc5.xlsx-genes-ABCG1

Genes (5): IKZF1 LRG1 PDGFRB UCHL5 ZCCHC10
Column: mmc5.xlsx-genes-ABCG4

Genes (5): CD3D DARS2 FBXL7 MRPL44 PIPOX
Column: mmc5.xlsx-genes-AGPAT2

Genes (5): ACOX2 AIM2 EFEMP2 GTF2H3 KLHL12
Column: mmc5.xlsx-genes-ACYP2

Genes (5): ACADS DACT1 PLA2G7 SH3GLB1 ZBTB37
Column: mmc5.xlsx-genes-CRB1

Genes (5): CDC73 CYP2E1 NRDC SPOCK1 TRAF1
Column: mmc5.xlsx-genes-AFAP1L1

Genes (5): ACAP1 BNC2 DMGDH H2AZ2 TOMM20
Column: mmc5.xlsx-genes-ACTG1P1

Genes (5): APOC2 LARP4 MAP10 MARCHF1 OMD
Column: mmc5.xlsx-genes-ACAD10

Genes (5): CDHR2 COL3A1 HNRNPA3 PLAC8 TAF1A
Column: mmc5.xlsx-genes-AK6

Genes (5): ADA2 BPNT1 RIN2 SLC39A14 TTC1
Column: mmc5.xlsx-genes-AGTPBP1

Genes (5): CDHR5 FCHO1 HBP1 NRP2 RAB29
Column: mmc5.xlsx-genes-A1BG-AS1

Genes (5): C1QTNF6 PCF11 PIGC SORD TRANK1
Column: mmc5.xlsx-genes-ACADL

Genes (5): CLTRN COL5A3 FCGR1A TOR1AIP2 WDR36
Column: mmc5.xlsx-genes-ADPRM

Genes (5): ARL8A EDIL3 FMNL1 PNRC2 SLC51A
Column: mmc5.xlsx-genes-AKAP12

Genes (5): ATP2B2 IL12RB1 RNF20 TTC13 VCAN
Column: mmc5.xlsx-genes-ACAN

Genes (5): BMPR2 CIITA CYP4F11 SFRP2 SNRPE
Column: mmc5.xlsx-genes-COX6CP17

Genes (5): CRYL1 DDX59 INSIG2 IRF8 SYNDIG1
Column: mmc5.xlsx-genes-ACAP2

Genes (5): CEPT1 GSAP PDGFRL SHBG USP21
Column: mmc5.xlsx-genes-CRYBB2

Paper: PMC13710547
